Paper: PMC13095569 (part 1 of 2)
Gene lists read by software from the paper's tables and supplementary files (Rummagene). Names were converted to human gene symbols, whatever the organism studied; row order is not kept.

Column: Table3.xlsx-lightgbm-Gene
Genes (747): NELL2, CREBL2, PTCD3, BLCAP, RPL13A, ZFP82, ANAPC5, FCMR, C19orf53, SRSF3, USP45, SEH1L, ZNF506, EIF2D, CMTR2, ZNF83, TARBP1, PRIMPOL, CAMK4, MRPL46, ZNF813, HMGN1, GPATCH11, RFXAP, FAABTP, MRPL57, ZNF146, GTPBP8, CYLD, HYCC1, RPL10, ZNF248, ZC3H12D, LYPLAL1, CASP8AP2, MANEA, PARP15, ZNF101, KLF12, ZNF550, PJA1, ZNF512, RPSA, RPS24, IARS1, RPL13, CREBZF, MRPL21, PSME4, TCERG1, ZNF268, ZMYND11, AIP, CCT3, PAICS, IKZF2, NAA25, DNAJC19, ZNF280C, ARL14EP, ZNF738, WDR43, STYX, FCF1, RFX7, GLO1, SYNJ2BP, DCAF13, ICAM2, RANGRF, RORA, ZNF226, ZNF614, NAA15, VMA21, LUC7L3, CNKSR2, SMDT1, AIMP1, AGPAT5, CDK17, POLR2H, MRPL30, VPS36, UTP4, WDR74, TOX, PCID2, TMEM204, PKIA, TBC1D32, HNRNPH1, SMURF2, MRPL54, THUMPD2, FASTKD2, LY9, HNRNPU, GPR18, FYN, EIF2A, C1QBP, PUS1, SRSF10, MRPS14, RPL21, GPR183, GCC2, PEBP1, ANKRD46, GNPNAT1, PRPS1, CLEC2D, UFC1, MRI1, RIOK2, NUP42, RPLP1, CBLL1, COX7C, FOXO1, ARL5A, DFFA, TMEM138, PGRMC2, CBR4, RFK, PABPC1, DYRK2, RPL14, DDHD1, CD2, ZNF235, RINT1, DIS3L2, RPS18, ZFP36L2, ZNF329, TPRKB, TMA16, LANCL1, QSER1, TMEM42, COX11, KPNA5, EIF3F, PRAG1, EIF2AK3, ST6GAL1, TMEM18, MAN2A1, NDUFB8, HINT1, UCHL5, ATP5MG, ZFP3, CWF19L2, INPP4B, SLC25A6, SH3YL1, CDC37L1, ZBTB1, KRABD4, PPWD1, CEP57, RPL31, RPL22, NOP58, AP3M1, PAQR3, RPS8, SHQ1, ZNF320, GALNT12, SFT2D3, PTRH2, UBE2I, GMPS, ZNF606, PRMT2, TRUB1, PNN, SET, FAM3C, MRPL34, RPP30, BRWD1, RNF113A, KDSR, RPL8, GPAM, RBM26, BET1, CAMK2D, PTPN4, NSA2, MDFIC, SLC7A6, BEX4, BTF3L4, PPAT, RP9, NDC1, TRAF3IP3, SS18L2, TRIT1, STT3B, METTL3, LIMD1, ZNF831, CLASP2, RPS20, SLC39A10, RPS21, KBTBD8, ADH5, PTER, UBE3A, C18orf32, KLHL3, RPL37, CCDC91, OXSM, OSGEPL1, CIAPIN1, BACH2, ALDH18A1, ZNF107, CCDC88C, ANXA2, ZNF706, ITM2A, CAPRIN2, HSPA14, RPL30, MMS19, NEK1, UBE2V2, PLCXD2, BTG1, SMC3, TADA1, SF3A3, EEF1B2, LSM5, IFT80, HMGN3, SLC16A7, PRKD3, LIN52, MSI2, SNX4, GLCCI1, GARRE1, STK39, RAB22A, TMEM243, LCORL, GPHRA, ZNF540, EIF3G, MRPL45, ZCCHC8, MLLT11, KIAA1143, SARAF, METTL18, CNOT7, ZDHHC21, ZNF621, HIGD2A, DYNLT3, RPL10A, CEP68, ACADSB, TBC1D4, DDHD2, CYP4V2, TMEM230, NUCLEOLIN, ORMDL1, PRKACB, MTERF4, AMIGO2, DDX28, CCT4, NAP1L1, RBBP4, PHC3, CNPY2, SUB1, PPP2R5E, TC2N, ATR, SFPQ, NOSIP, EEF1A1, RPL35, ITGA6, DGKE, TASOR2, RPS10, ELK3, SLC25A5, MRPL48, MRPS31, GPATCH4, RPS6KB1, THOC1, RPL23, PDE7A, HSF5, MLLT3, COX4I1, WWP1, NIP7, RPS28, RFTN1, SYNCRIP, EIF3K, NUP210, RBL2, FXN, ZNF766, DDX18, DCK, STARD7, NSMCE1, CFAP68, GATD3, PHF10, NUP88, CNOT9, BLOC1S4, MRPS30, NOLC1, EXOSC6, NAXE, RCAN3, RPS11, ERCC5, RPL29, RPS7, ZNF266, CYP2U1, ANAPC16, FBXO31, PPP1R2, FNTA, WDR75, NOG, XPO4, ZBTB4, PHB2, SUN1, CDC25B, CEP78, SATB1, VPS51, TOMM22, MAN1C1, BTF3, KLHL24, RRAS2, TBC1D9, SNRPF, NGDN, TMEM50B, ATIC, PRPF40A, HMGN4, GLOD4, LRCH1, RPL7A, LEF1, C11orf58, ATP8A1, RPL9, TTC39C, NOL11, LCMT2, CCNG1, RPUSD4, OSBPL3, RALGAPA1, TNFAIP8, NPM1, SERBP1, ZNF286A, CDC42SE2, OTUD4, LRPPRC, SBDS, ADO, MTERF1, EEF1D, APEX1, SCML1, ARF6, PURA, EXOSC7, FUBP1, CSPP1, TOMM20, YAE1, ZNF227, XPA, CYP2R1, SMIM14, PLRG1, FOXP1, SSBP1, ZNF529, RPLP0, APRT, ZNF304, GSPT2, CCT6A, CCDC50, CIPC, RPL15, EID2, DMAC1, DUS4L, UTP15, UTP25, ZBTB5, TIA1, ZNF765, DNAJC10, MEX3C, MRPS18B, TOGARAM1, TSPAN13, TAF1A, FNBP4, MS4A1, MFSD8, ZNF420, UBE2N, PRMT3, NSMCE3, RPL39, DGCR6, DLG1, KLHL36, GNL3, RFX5, CNTRL, TIMM9, ABHD14A, SS18L1, EXOSC8, RAN, CTDSPL2, SKIC3, EPHA4, CD96, ZNHIT6, ZZZ3, LARP4, CD47, EIF2S3, C4orf46, SGPP1, CD3D, SNAPC5, ABHD17B, GCOM1, PPP1R16B, TASP1, RPS9, RPL4, DDX46, MTO1, TCEA1, SNRPD2, ZNF211, MRFAP1L1, UBA2, PFDN5, RPS15A, GFM1, TMEM267, PLXDC1, NXT1, FBL, TMEM41A, ELP2, YARS2, WDR54, CFL2, CILK1, DOCK10, ZNF600, SEC63, KPNA3, KMT2A, DFFB, ZNF22, UXS1, LSM14A, TIAM1, UHRF2, ZNF789, RABEP1, CHD9, TMEM64, COMMD6, DOP1A, KIZ, SNX25, ZNF678, IPO7, THEMIS, ITGA4, GTF3A, SLC38A1, C15orf40, ZNF91, RBIS, ARMCX5, KLHL5, RBM12, OFD1, RPL7, ATM, KAT6B, RACK1, CCSER2, NOL8, TOMM70, RPL24, RPS16, ARMC1, MFSD6, CLOCK, LYRM7, CD52, PPIL3, HNRNPA1, PLSCR3, ZMYM4, LPIN1, LETMD1, NIT2, BMI1, GCSAM, LRATD2, ZNF26, LBH, DPH5, TRIM28, CCNB1IP1, TGDS, LSM7, TXLNG, POC5, TRAPPC6A, NKRF, ZNF85, RPL5, BIRC3, WDR36, PHAX, WDR89, DTD2, MBLAC2, ZNF639, INTS6L, ZNF711, SEPHS1, PDHB, DENND11, NLRC3, ARHGAP5, ATXN10, TMEM209, MAN1A2, ZC3H6, PITPNC1, PDCL, YEATS4, NDUFAF4, RUFY3, TSPYL4, CCND2, MAPK8, METTL14, RALGPS2, UTP14A, RLIG1, RPL18A, DIPK1A, RBAK, CAAP1, EEF1G, TDRD3, NIFK, KLHDC1, ATP5MC2, NOC3L, PPA1, COIL, MEAF6, WASL, DENND4C, REV3L, TTC39B, RRP1B, PWP1, RNASEH2B, ASF1A, CCDC25, HMG20A, ZNF382, CYFIP2, RPL37A, RABGGTB, PIGK, MIMS1, RPS15, DNAJC24, ZNF404, NDUFS3, ARFGEF2, BICD1, EIF3L, TENT4A, ARL1, ERMP1, TMEM161B, MFNG, MTLN, MSANTD4, TMED10, ATP2B1, EEF1E1, FUT8, MPHOSPH10, EIF5B, EMG1, METTL23, MICOS13, CCT2, RPS2, ATP5F1A, TARS3, SRSF11, HDAC9, MRPL11, PACC1, MAGEH1, LIPT1, MRM3, AP3M2, ZC3H14, MRPL43, ITK, FAM76A, ZBTB33, IFT25, GTF3C4, FTSJ1, BBS2, PDP1, FAM220A, SCAF8, TRIM32, SRPRB, HLTF, SELENOH, C22orf39, HTATSF1, BZW2, MATR3, ZXDB, GPRASP1, ZNF736, PIGP, TRIAP1, LPXN, BCLAF1, AEBP2, NIF3L1, TSHZ1, MEF2C, PDCD2, GOPC, SLC16A10, SPAG16, EDF1, LIN7C, ZSCAN32, TRABD2A, USE1, NMT2, MTPAP, CHML, CLIP4, ZNF180, FAM216A, HAUS3, TRIM59, FCRL3, COX14, CEP104, ZNF571, MRPL50, METAP2, ERCC1, ID3, ALKBH7, VPS13A, TBC1D31, TCF12, NARS1, TRMT10C, PEX1, ZNF30, GCFC2, CMPK1, MPRIP, KCTD6, CD3G, SINHCAF, ZNF827, RTRAF, CCDC66, TTC3, PCM1, SLC66A3, PKD2, CSE1L, PLEKHA1, RPL36A, RASGRP1, EEF2, GIMAP6, RPL23A, MRPL3, JAGN1, SIVA1, TUBB, ZNF84, HP1BP3, FAM135A

Column: Table3.xlsx-pls-Gene; Table3.xlsx-nnet-Gene; Table3.xlsx-random_forest-Gene; Table3.xlsx-ridge-Gene
Genes (1344): ZBTB1, SUCLG2, HADH, ZBTB5, KLHDC1, SLC16A10, DCUN1D4, MTR, FTSJ1, KRIT1, FAM3C, CBLL1, MRPS30, OXSM, STMN3, THOC2, ZNF85, GOLGA8A, RPL10A, UCHL5, FCMR, SUN1, CYP2R1, DYNLT3, RALGAPA1, LSM11, LEPROTL1, CEP57, ZBTB33, ATM, DPY19L4, ARL1, TMA7, MMS19, MYO9A, ERCC1, ZBTB2, RPL18, ZFP36L2, PTPRCAP, PIBF1, TOMM20, SEC63, RPL6, PNRC2, MRPS25, SEH1L, UTP15, ZNF439, SLC25A5, NIF3L1, RPL3, RSAD1, NAXE, C4orf46, HMGN4, SS18L1, HACD2, MRPS21, NAP1L1, EXOSC7, TXLNG, SRPRB, SCAF8, SYTL2, CDK4, PPA1, N4BP2, KCTD6, ZBTB14, CPSF6, EIF3G, KBTBD8, CHMP7, RBIS, EIF2A, MLLT3, PDS5A, MAK16, LANCL1, TRMT10C, PJA1, GOLGA4, ZNF571, SS18L2, G3BP1, FAM216A, PPP1CC, DOCK10, ETAA1, ZXDA, EFR3A, GTF3A, OXLD1, ZNF266, ZNF621, ZNF101, ZFAND1, THUMPD1, MRPS24, GORAB, POLR3F, ADPRM, CD2, PHAX, ZNF140, RACK1, RPS9, WDR75, TMTC3, RPS15A, TOP2B, CD27, EID3, MRPL32, SMURF2, CYP2U1, ZNHIT3, JAGN1, HNRNPDL, RPS28, USP16, TOMM22, HIGD2A, BTAF1, IARS1, ZFP3, CSPP1, P2RY8, PLCXD2, USP45, GTPBP8, PEX3, RNF113A, ALG2, TCF12, ITGA6, ZNF227, METTL4, NDC1, BET1, REV3L, AGPAT5, ZNF627, LDHB, CHML, GPR183, POLR1C, SRP9, NUP42, IMP3, NDUFB2, LSM14A, RPL13A, HNRNPC, DDHD1, ISOC1, BRWD1, MRPL21, FASTKD1, METTL23, RFK, SCAI, GMPS, DNAAF2, GSPT2, MBIP, C11orf58, HDAC2, POC5, MTPAP, ENOPH1, TRIM59, PLSCR3, PRP4K, TMEM170A, MAP9, THNSL1, AKAP7, CYLD, AGMAT, GRPEL2, SUB1, CAMK2D, TRIAP1, ZFP90, ZNF680, NKRF, PRIM1, CFL2, BLCAP, RGPD3, ELK4, NOA1, SMIM20, PSMG4, NUFIP1, ADNP, TTC39C, GARRE1, PPP3CC, TMEM243, NKTR, DDX1, NGDN, ZNHIT6, TRABD2A, DKC1, NAA30, TAPT1, PWP1, FYTTD1, BOD1, RPS8, ESYT1, HACL1, LSM5, ALG10, CCDC66, PACC1, DENND11, TMEM50B, GPRASP1, CRTAM, EIF3K, FYN, ZNF529, CDC25B, NHP2, SIKE1, SMAD3, TBC1D9, DENND4C, BIRC3, NSMCE4A, BBS2, ACADM, RFC1, RPL34, CCT4, PHF10, ATMIN, GOLT1B, KAT6B, SLC26A2, ECHDC1, ICE2, ZNF211, DYRK2, COX7C, CD96, ACYP1, RPS21, CREBL2, NAA25, GTF2H3, SRSF11, EIF3E, RBM26, ZNF766, POLR1F, RLIG1, VIRMA, ICE1, DGCR6, LPXN, RSL1D1, CEP20, TMEM138, UTP6, PTDSS1, HOOK1, ZNF827, MRPS9, SUPT7L, PSMA5, TOGARAM1, CCNB1IP1, MCM3, SACS, IQCB1, FKBP3, KRABD4, SPAG16, CEBPZ, ZNF570, ZNF320, MAN1A2, HIBADH, LEF1, FBL, KPNA3, ZNF813, MRPL30, ESCO1, SMDT1, RPS29, GNL3, CUTA, TRIT1, MPHOSPH9, ITGA4, ICOS, SLC16A7, SLC25A17, NSUN2, CRY1, CETN3, S100PBP, CILK1, RPS2, AP3M1, CEP120, C15orf40, RAN, PIGP, CCNC, TMEM267, PDCL, SMIM14, IER3IP1, ZNF706, UFC1, TAF1A, CTDSPL2, PAQR3, TCERG1, ZNF146, RORA, CUL5, DFFB, RPL22, DGKE, TRAF3IP3, ZNF83, NUDCD2, LOC100996696, ATP5MC2, MFSD8, ZBTB4, ZNF468, MRTFB, HNRNPA3, TFB2M, TGDS, KLHL36, MRPS28, DUSP12, DNAJC24, ZCCHC8, PHF14, CNIH1, SRP72, ADO, RPS16, ATP2B1, PITPNC1, FBXO31, UXT, PCID2, PRMT2, SERINC5, SFT2D3, UPRT, PSIP1, OSGEPL1, ABI2, DNAJC2, UBA2, LRRC40, TLE5, HMGN3, ABHD10, UXS1, SP4, RAB30, CNOT7, HNRNPH1, ERMP1, ZNF383, ATIC, CFAP298, PEBP1, RFX7, ZNF107, PABPC3, FAM169A, MANEA, PREPL, PRKCH, GLO1, MCUB, GPD1L, ZNF605, CCDC91, PKIA, OTUD4, C10orf88, AMIGO2, DCK, NARS2, HSPA14, FOXP1, TARS3, MAGEH1, C22orf39, IMPDH2, SEC22A, SNX25, QSER1, ZNF558, NAPEPLD, BDP1, NUCLEOLIN, PLEKHA1, ZNF677, MDFIC, ZNF738, PTER, HYCC1, DAP3, GPALPP1, MRPS14, PDCL3, FXN, SLC38A1, UTP14A, LSM8, ZNF540, WDR43, AIP, PRKACB, TAS2R14, APOLD1, RPS5, UBP1, DHX15, TBP, RPL32, PPP1R2, DDX5, DZIP3, KMT2A, SLC7A6, EIF2S3, ZNF92, RPL29, TSPYL1, LIPT1, NOB1, DDX50, ATL2, GCSAM, EEF2, TASP1, TIA1, EEF1G, ATAD1, SMIM19, EIF4A2, FLVCR1, TRAPPC6A, ETS1, MSANTD2, ZCCHC7, GLOD4, LRATD2, RPS10, ZDHHC21, NUP35, AIMP1, PHB2, ZNF606, LCORL, REV1, MLLT10, DDHD2, ADH5, SATB1, RALA, ITGB3BP, DPH5, TYW3, COX18, PPP2R5E, ATP6V0A2, ZNF180, TARBP1, KLF12, BACH2, ZNF644, NSMCE3, PURA, CENPC, CCT6A, HELQ, GPHRA, GFM1, TRMT11, NUP133, SKIC3, MAP4K3, YARS2, AFG3L2, RPS15, ZNF26, TMEM263, RBM12, DNAJC21, TSPAN13, ITK, EIF3F, LYPLAL1, CLASP2, RPL7, CAPRIN2, SCML1, TMEM161B, STIM2, FARS2, COX14, EIF2D, LIN7C, SRSF3, CYFIP2, MS4A1, SETDB2, CRYZ, WASL, NMT2, MRPL54, SNRPF, RRAS2, USP14, ZNF138, SNX4, KHDC4, DDX46, NR1D2, TRAF5, CAAP1, PRPS1, KLHL5, PLRG1, UBE2V2, TUBD1, INTS13, RNASEH2B, POGLUT1, ANKRD13C, RPF2, SET, TMEM204, RASGRP1, PDCD2, TMEM106B, AP5M1, CMPK1, RPS12, CEP104, BIRC6, CLNS1A, VEZT, NXT1, TMEM18, SMARCAD1, TBC1D32, PRKRA, NSD3, HINT1, RPAP3, RPL14, ICAM2, DOP1A, ZC3H8, PPHLN1, LARP4, ARMC1, SMC6, MICOS13, MGAT4A, CAND1, RIOX1, RPS3, SMYD2, SLC35A3, RPL27, TCEA1, RPS23, RIOK2, NOLC1, DDX28, EIF4B, PPWD1, ARFGEF2, NPM1, ARMCX5, THEMIS, COIL, PTPN11, MRPL11, MOAP1, VPS13A, TOMM5, TCEAL8, PHF6, RAPGEF6, PCM1, RPL38, MBLAC2, NUP107, FUT8, TC2N, NDUFS3, ATXN7L3B, MAPK8, C12orf43, ZC3H12D, BZW2, UBE2I, FAABTP, MTERF3, EMG1, SELENOH, ATP5MG, RPLP1, CHD6, CASD1, DFFA, FUNDC1, EEF1D, MRPL57, BLOC1S4, SBDS, ARF6, NUP54, CNKSR2, SMC5, RNF125, RPL41, RPL7L1, TNFAIP8, MRI1, RPL10, CEP95, ZNF121, TRIM13, VPS36, ILF2, RPS18, EPHA4, TRAT1, ZNF559, ZNF280C, ABHD17B, ZNF304, ESYT2, METAP2, ZMYM4, FAU, ZNF789, EIF2AK3, SMARCA5, CLOCK, CNTRL, ORMDL1, LCMT2, NDFIP1, NDUFAF4, SEPHS1, TCEAL1, CCDC88C, EXOSC8, ARHGAP5, NOC3L, VPS50, UBE3A, HMGN1, RPL15, CDC37L1, BMI1, NEK1, ZNF268, KIAA1143, RBM4, ZFP1, RPS24, RALGPS2, FNTA, ARL10, RCAN3, IGBP1, NIT2, ATRAID, IFT25, MRPL39, TMED10, RPUSD4, GGCT, ZNF226, CAMK4, TRMT112, RPL36A, PUM2, ZNF709, SLC39A6, PMS1, CSE1L, ZNF329, UBE2D2, RPL13, SYNJ2BP, LRRC8D, XPO4, EEIG1, NACA, MRPL46, EIF3L, HNRNPA0, THUMPD2, HDAC9, SRSF10, PRKAB2, IFT80, HDHD2, CBR4, CDK17, GIMAP7, FAM220A, DOCK9, STAMBPL1, PRRC1, NIFK, CSTF2T, DPP8, KPNA5, CREBZF, LY9, RPS3A, ANAPC5, MORF4L2, WDR36, NDUFB8, CLIP4, SAE1, ZNF30, FUBP1, MFSD6, TRIM32, PPAT, COX16, ZBTB10, GTF3C3, RPL23, EIF3M, PSMD10, RPL36, ARL14EP, ANAPC16, CLEC2D, NOG, MRM3, IKZF2, LYRM4, SYNCRIP, PTPN4, EEF1AKMT2, YAE1, TSEN15, BUB3, ZNF286A, ZNF430, ZNF260, DCAF17, METTL14, ZNF708, RUVBL1, NUDT21, EEF1B2, SLC25A46, MOSMO, RPL11, SARAF, MTERF4, ABCE1, TAF4, LIMD1, EHBP1, BTF3L4, UBE2N, NOP58, SNAPC5, PAICS, MRPL48, RPS7, WDR3, ASF1A, MTO1, UTP4, INPP4B, GPR18, RPL19, CEP78, POLR2H, ZFP82, GNPNAT1, TMEM203, BTF3, TMOD1, CEP290, ELK3, IGIP, C12orf57, ZCCHC9, MAN2A1, MDH1, MSANTD4, ZSCAN32, COMMD2, PDHB, GIMAP1, GOLGA6L4, TYW1, NMD3, ZC3H14, ANKRD46, FAM76A, PPIA, ZNF45, ZMAT3, SRSF6, MRPS18B, DDX18, RPL24, HYLS1, MRPL1, ZNF664, RBL2, LUC7L3, NAA40, KIZ, WDR11, PPIL1, NDUFAB1, TMEM230, APPL1, DIS3L2, PIGY, RPL21, RPS27A, SNRPE, PNISR, NARS1, HTATSF1, MEAF6, CCT3, NFATC3, ARL5A, KTN1, CERS6, C19orf53, DMAC1, MIS12, RTRAF, TBC1D15, STK39, RWDD1, KRT10, GALNT12, ATP5F1A, RPL39, PPIH, ITM2A, ATP8A1, DIMT1, ELP2, WWP1, PSME4, LPIN1, NSA2, TM9SF3, SSR4, GPAM, METAP1, SLC39A10, METTL5, TPRKB, CD52, BMS1, GNPDA2, ZNF831, UBE2Q2, SRSF7, TBC1D31, NUS1, PRICKLE4, RRP1B, AKR1B1, TPP2, CYP4V2, PRPF40A, MTX3, ZNF75A, MRPL3, USPL1, TSHZ1, SLC25A32, RP9, TMEM209, NDUFA12, MRPL34, TTC3, ZXDB, ZNF195, RPL12, TDRD3, ALDH18A1, MRPL50, WDR74, N4BP2L1, CARNMT1, CEP41, TUBB, MAP3K4, ATXN10, CCND2, NDUFAF8, DCAF16, STYX, U2SURP, CDKN2AIP, TOMM70, PCYOX1L, MATR3, RPL37A, ACADSB, RPS6, TMEM64, TRPM7, SHPRH, ZZZ3, C8orf33, MRFAP1L1, MDN1, RPL5, MCCC1, KIF2A, GCC2, SNRPD2, TMEM41A, DIPK1A, WDR54, RPLP0, ZNF32, SLC25A6, RABGGTB, EXOSC6, ZNF639, GCOM1, CIPC, RPS20, MTREX, MRPS26, THAP12, ZNF22, RRN3, EVL, FBXO25, THEM4, RPS4X, APRT, BCLAF1, STT3B, TPR, KDSR, CWF19L2, PKD2, LIN52, HNRNPD, TMEM128, MRPL45, ARID4B, SIAH1, NIP7, ZNF711, COX4I1, FRS2, LBH, RPLP2, OXCT1, TOX, HACD3, SPIN1, DLAT, ZNF395, RDH11, TATDN1, NUP88, UPF3A, LRRC58, DNAJC19, ABHD14A, EIF3A, HACE1, ZNF506, PRMT6, EDF1, LAGE3, PALB2, ATR, LYRM7, PRIMPOL, ZNF84, FAM162A, SREK1IP1, RABEP1, TMTC4, ID3, SH3YL1, ZC3H6, POP5, FCRL3, MRPL9, URI1, CHD2, HCFC2, ZNF736, DVL1, COX20, NAE1, ZNF420, AEBP2, CIAPIN1, HAUS3, TMEM42, TUG1, HP1BP3, LRPPRC, RPL35A, RUFY3, OBI1, RFXAP, PHC3, GLCCI1, ZNF879, RCN2, MPHOSPH10, TBC1D4, TTC27, TASOR2, ZNF550, BCCIP, MRPS27, UHRF2, BTG1, RPL7A, BBIP1, EEF1A1, PPIL3, EEF1E1, CMTR2, UMPS, PRPF39, KANSL2, ALKBH8, ZNF765, ZNF567, RPL31, ATOSA, TMA16, RBAK, CMSS1, EIF3H, AIRIM, MKRN2, TIAM1, SUGT1, PDHX, CHIC1, SINHCAF, ZNF512, BICD1, PM20D2, ARGLU1, METTL18, ZNF507, MBTPS1, PPP1R8, PEX1, C1QBP, TMEM14A, IMMP1L, RPP30, NUP210, RPS27, SLAIN1, NOL11, ORC3, DCAF13, VMA21, BEX4, ZNF678, ERGIC3, RMP64, KLHL3, VPS51, DTD2, CNPY2, LRCH1, CHD9, RPAIN, OCIAD2, PARP15, OFD1, PRKD3, FASTKD2, CNOT6L, ZMAT1, HNRNPA1, SCOC, NLRC3, GPATCH11, ZRANB2, RPL18A, TTC39B, EIF5B, NEMP1, ZMYND11, MOCS2, JMY, MRPL43, NAA15, ANXA2, TMEM135, RPL35, MDM4, KLHL42, HMG20A, RAB22A, TRIM37, SIVA1, PRMT3, UBA5, MEX3C, RFTN1, CASP8AP2, DDX10, DUS4L, RPL30, TSLIG3B, PGRMC2, RPS19, TMEM126A, MRPS33, RPSA, NBEAL1, SMARCE1, TAF9B, HEATR5B, SGPP1, INTS6L, PDIK1L, SF3A3, TIGD2, TRIM44, NFATC2IP, ZNF600, UTP23, TSPYL4, ZNF404, RFX5, MSH2, SDR39U1, MEF2C, SLC30A4, OXNAD1, PRPF38A, TIMM9, EID2, PRAG1, EPRS1, PFDN5, GOPC, MRPS31, RPL37, COX6C, MLLT11, YTHDC1, CNOT9, PIGK, TENT4A, GCFC2, CCDC50, GGA2, IPO5, MIMS1, ZNF721, DCTD, ANKRD10, UFM1, SHQ1, PTRH2, CEP68, ZNF184, SMC3, XPOT, AP3M2, RANGRF, NUCKS1, ANGEL2, CDC42SE2, XPA, DNAJC10, MTF2, PABPC1, RPS17, TRIM28, ALKBH7, ZNF235, RPL4, ARIH2, DLG1, GATD3, COMMD6, CD3D, TTC19, THAP9, STARD7, TRMT61B, SLC66A3, HNRNPU, DENND6A, TUBE1, RPS11, CCT2, KRR1, PLEKHA8, MPRIP, PLXDC1, SMAD5, CFAP97, PTMA, CD47, CD3G, CCNG1, ZMYM1, MTLN, CFAP68, PAPOLA, DARS1, ERCC5, METTL3, MIGA1, IL7R, NOSIP, TRUB1, ZBED5, FCF1, GPATCH4, CCDC14, HSF5, PABIR2, PDE7A, WDR89, RPL23A, NSMCE1, FNBP4, CMC4, KLHL24, ZNF302, UPF3B, ZBTB41, ZBTB44, EIF3D, PPP1R16B, NT5DC1, SYPL1, MSI2, SEPSECS, LETMD1, ZNF14, PNN, TSN, GTF3C4, RBM17, MAPKAPK5, RPL8, HLTF, RPS6KB1, RPL9, HNRNPR, UCKL1, C18orf32, MFNG, IPO7, FDX1, FAM135A, SERBP1, LSM7, RBBP4, UTP25, ZNF614, YEATS4, UFL1, PDP1, APEX1, RINT1, USE1, OSBPL3, ADSL, TADA1, RNF170, NHLRC2, ZNF248, ATXN3, PUM3, CCDC25, ZNF91, RPS25, NELL2, PTCD3, PUS1, COX11, ASCC3, MAN1C1, FOXO1, ZNF253, KDM2B, ZFP62, SFPQ, PLPP6, SREK1, ZNF382, CCSER2, SSBP1, NFYB, PWWP2A, THOC1, GIMAP6, MTERF1, KIF3A, ST6GAL1, NOL8, GPN1

Column: Table3.xlsx-superpc-Gene
Genes (1341): SNRPF, BZW2, CEP120, EIF5B, EXOSC6, ITGB3BP, NBEAL1, KDM2B, TCERG1, PEBP1, CDK4, AIP, RPS15, SAE1, RDH11, ZNF22, SMURF2, IMP3, SUGT1, NMD3, HNRNPU, ZBTB4, ZNF827, RPS24, RCN2, ZNF529, VPS50, ZNF45, MTX3, APPL1, RORA, PRKRA, IQCB1, DCAF17, ZNF180, CDK17, TAS2R14, CHD6, CUL5, RABGGTB, RPL35, ANKRD10, NUDT21, MRPL30, METTL5, NFYB, NOP58, CSTF2T, MRPL34, BICD1, FUNDC1, DNAJC21, CWF19L2, PLEKHA8, CFL2, TTC39C, TRIM28, DENND11, HADH, SMIM19, ARID4B, UCHL5, NGDN, THEM4, RPL10, OCIAD2, SEC63, GPALPP1, RSL1D1, RPLP1, PSMA5, SNRPD2, CYP2U1, TMEM263, BTAF1, XPA, ATXN7L3B, ZBTB41, ARL5A, FOXP1, GTF3A, ZNF813, RPL12, ETAA1, UTP23, ZCCHC9, RAB22A, ATP5MC2, NUDCD2, CFAP68, ABI2, ZNF14, EEF1D, MBLAC2, HSF5, SMC3, ZNF140, ZNF559, NDUFB8, NDUFA12, HDAC2, COMMD2, RCAN3, PTER, IMPDH2, KLHL42, NLRC3, RPL7L1, GPR18, TMEM126A, GPR183, ZXDB, LYRM7, ZNF766, DDX1, ZXDA, CASD1, WWP1, HNRNPR, ZC3H14, POP5, DHX15, CNPY2, BRWD1, EEIG1, CAMK2D, AIMP1, NXT1, C15orf40, ZFP1, TMED10, GOLGA6L4, GNL3, DOCK9, CCDC91, CCNB1IP1, RFC1, RPS9, RALA, PHF6, ZMYM1, RPS27, PDCL, AP5M1, PPIA, CEP78, ZMAT1, CEBPZ, ALDH18A1, ZNF506, NHLRC2, SIKE1, FCMR, METAP1, CMTR2, OXCT1, ZNF121, PTMA, MRPL1, IPO5, SCOC, EXOSC7, ZNF879, ZNF639, DPP8, STAMBPL1, LRATD2, TRAF5, ZNF91, DDX28, ATM, RPS19, RIOX1, UPF3B, EIF2A, CCDC50, ZNF540, PNN, NEK1, GMPS, TAPT1, PSME4, GIMAP6, PRPF40A, PEX3, UTP6, DNAJC2, RFX7, CNIH1, MRPS24, PRRC1, TTC27, LY9, HEATR5B, UTP25, LAGE3, TYW3, RPL9, RPL36A, CLOCK, BACH2, RNF125, DLAT, PLPP6, ZNF420, ATP6V0A2, ZNF382, DCK, FBL, ZNF75A, ITK, DIPK1A, ICE1, SRSF10, GCOM1, DVL1, RPL31, INTS6L, KAT6B, RBIS, UTP15, EID3, ICE2, CIAPIN1, TTC39B, TMEM209, PREPL, FUT8, DDX46, LYPLAL1, DDX18, N4BP2, CD96, UBP1, ALG2, COX6C, KPNA3, RIOK2, FAM3C, RBL2, ZZZ3, FTSJ1, RMP64, UFC1, FAM220A, RPS2, CHD2, SERBP1, DIS3L2, ZNF260, RPSA, DNAAF2, ID3, RNF113A, HNRNPC, EIF2D, RFK, SLC25A46, SLC66A3, TSEN15, ZNF268, DYRK2, ACADM, KRIT1, MLLT10, TSPAN13, MRPL48, UBA2, MRPS18B, SNX4, MAPKAPK5, MPHOSPH10, TASP1, OSBPL3, GIMAP7, RBM4, NHP2, S100PBP, FAU, ALKBH8, MTREX, AGPAT5, EIF3L, EHBP1, NARS2, EDF1, LIMD1, ELK4, MANEA, TGDS, DOCK10, MTF2, WDR11, VPS51, SF3A3, GRPEL2, RAPGEF6, ZDHHC21, MOSMO, GORAB, KBTBD8, IFT80, JAGN1, BMS1, SLC30A4, GPATCH11, LUC7L3, ZNF678, HNRNPH1, MRPS9, MSANTD4, WDR89, TMEM135, AGMAT, COIL, TSN, ZBTB10, SATB1, PRKAB2, MBTPS1, NKRF, TMEM170A, ORC3, ARMC1, PTPN11, PABIR2, TRPM7, TRIM59, KANSL2, HTATSF1, CAND1, RPL6, COX16, DIMT1, CNTRL, SARAF, TSPYL4, WDR74, GIMAP1, UHRF2, GCFC2, MGAT4A, NAA40, GOLGA4, CDC42SE2, RPL39, COX14, TMEM161B, TRIM13, MDFIC, C8orf33, PTPRCAP, RPL15, RPL5, THAP9, TARBP1, METAP2, EMG1, HIBADH, METTL23, LSM7, NSMCE4A, UFM1, TRMT10C, PRKCH, NDUFAF4, ATP5F1A, ATP2B1, NOLC1, MFNG, MTR, PSMD10, BTG1, PDCD2, TOMM20, PRMT3, EPHA4, PUM3, TTC3, DOP1A, ZNF211, G3BP1, SERINC5, SNX25, ZNF567, CD27, LANCL1, ICAM2, EIF3G, TMEM50B, CEP104, PLSCR3, RRAS2, TMEM204, CD3D, PUS1, FAM216A, TRIM44, RFX5, PRPF39, GOLT1B, GNPDA2, DDX5, OFD1, RPL34, TUBE1, LEPROTL1, LEF1, RPL18, MLLT3, PPP1R8, TBC1D4, IPO7, NARS1, ABHD14A, SLC35A3, PRMT6, ICOS, METTL14, GSPT2, APOLD1, LYRM4, ZNF286A, MRFAP1L1, CARNMT1, GLOD4, CCDC88C, OTUD4, KCTD6, ACYP1, TCEA1, ETS1, NUP107, KIZ, DDX10, ZNF253, U2SURP, MCCC1, RPS8, FYN, PWWP2A, ZSCAN32, CHMP7, PDHB, LCMT2, ZNF680, MBIP, METTL18, WDR75, USP14, NIF3L1, STMN3, MFSD6, ZNF30, ZNF614, HYCC1, EIF3E, CMC4, ZBTB2, SLC25A5, CFAP97, ZBED5, TOGARAM1, UTP4, DKC1, LETMD1, ZMYM4, RPLP0, C18orf32, OXSM, ZNF708, CILK1, SEH1L, UBE2I, UPRT, RPL32, HOOK1, FASTKD1, PIBF1, TBC1D31, TMEM267, MICOS13, DNAJC24, NACA, NSD3, ZNF606, ZBTB33, ADO, XPOT, GPHRA, SMYD2, TMEM243, CBR4, BEX4, DGKE, HNRNPA1, SLC25A17, MAP9, AKR1B1, SEC22A, ISOC1, RPL41, CENPC, KRABD4, TBC1D9, RPAIN, ANKRD46, GALNT12, ZCCHC7, ZNF83, SINHCAF, FRS2, XPO4, PAICS, NKTR, RBM26, CAMK4, EIF2S3, UPF3A, RPS4X, LDHB, APRT, MRPL45, TCF12, ZNF571, ZNF138, ADNP, PDP1, RFTN1, BTF3L4, ATAD1, ZNF395, SUPT7L, RRP1B, ZNF550, EIF3A, VEZT, C4orf46, CCT3, GOLGA8A, NUCLEOLIN, VPS13A, RPL7A, SUCLG2, DMAC1, CRYZ, REV1, TNFAIP8, NUP54, HAUS3, SRSF11, JMY, ADSL, ARL10, ATXN3, GOPC, KTN1, YARS2, PLXDC1, MAPK8, METTL3, SUN1, DAP3, ZNF677, CCDC14, RPS3, NIFK, COX7C, SLC16A7, FASTKD2, BUB3, RPL22, EEF1E1, ARL1, MCM3, NIT2, C19orf53, RNASEH2B, BBIP1, IER3IP1, CRY1, ZNF721, GTF3C3, PIGK, SCML1, LSM11, RPS16, ZNF570, IKZF2, SLAIN1, RNF170, GATD3, CERS6, VMA21, MIS12, MRPS26, OSGEPL1, PHF14, WDR43, ERCC1, ZNF706, ZNF711, SMAD3, EIF3D, ZFAND1, SYTL2, RINT1, NOB1, NPM1, RRN3, LRCH1, MFSD8, PUM2, TRAT1, MRPS25, LBH, RPL4, NUP88, ABCE1, USPL1, TOMM22, RAN, KLHL5, SLC39A10, CIPC, SDR39U1, MRTFB, LRRC58, HMG20A, NR1D2, TRUB1, ZNF320, UMPS, CCT2, QSER1, SMIM14, PRIMPOL, KRT10, DYNLT3, RUFY3, RPL35A, DFFB, SFT2D3, SMC5, TOMM5, CSPP1, HINT1, RBAK, ANAPC16, STK39, NAA30, PDIK1L, TMEM106B, PARP15, C12orf57, TFB2M, HDAC9, ZNF235, SP4, COMMD6, SMIM20, NSMCE3, CDC37L1, TOMM70, CBLL1, TIAM1, MEF2C, RPUSD4, PCID2, ENOPH1, TOP2B, SNAPC5, USP16, NAXE, EIF4B, TRIM32, SLC38A1, CCSER2, EFR3A, TMEM18, PKD2, BCCIP, NDUFB2, TDRD3, TUBB, EEF1AKMT2, ZNF383, BMI1, COX4I1, PGRMC2, CTDSPL2, MRPS33, NDFIP1, GPRASP1, CLASP2, ZRANB2, GLCCI1, FCRL3, DZIP3, IARS1, FARS2, LRPPRC, RAB30, ALG10, TMA7, EIF3H, RBM12, LIN52, PPP1R16B, RBM17, MAN2A1, NUP210, AP3M2, METTL4, RPL29, ZNF266, NUS1, HACD2, RPL19, RPL37, PPA1, CAAP1, TRIAP1, PRMT2, PABPC1, RPL23, MOAP1, ZC3H12D, GGCT, RFXAP, BLCAP, ZNF439, MAP4K3, BIRC6, EIF4A2, TMEM203, SRP72, RPL14, SRP9, STYX, DCUN1D4, ZMYND11, SMARCAD1, ZNF304, DARS1, ZNF84, PTDSS1, WDR3, KHDC4, LIPT1, PLRG1, CETN3, YEATS4, ATP5MG, PITPNC1, TPRKB, SUB1, CD3G, SH3YL1, SMARCE1, MRPL54, RPL27, GFM1, PACC1, RUVBL1, ITGA4, ELP2, TSHZ1, YTHDC1, HMGN1, LSM5, PKIA, DNAJC10, REV3L, PPP1R2, PAQR3, RPS12, CYP4V2, TENT4A, RPS21, NFATC3, GTF2H3, AP3M1, RPL3, FDX1, PPIL3, NEMP1, CFAP298, LCORL, AKAP7, KLHL36, SIVA1, RPS5, CYP2R1, KLHDC1, SRPRB, DFFA, MSH2, URI1, PEX1, UFL1, PDCL3, ZNF605, KPNA5, LPXN, MOCS2, ANKRD13C, DCTD, THNSL1, COX18, THUMPD2, ZBTB5, PRAG1, RPS28, IGBP1, ZNF664, SKIC3, TATDN1, SHQ1, ELK3, MPRIP, PM20D2, UBE2Q2, ST6GAL1, TRAF3IP3, CREBL2, MRPL3, RPL37A, CD2, NAPEPLD, ESYT1, CCND2, NUP133, NUFIP1, THUMPD1, TIA1, ATP8A1, MTERF1, RPS27A, PIGY, EIF2AK3, SMDT1, ANGEL2, DPY19L4, ASF1A, TM9SF3, C10orf88, UBE3A, STARD7, ZNF280C, TMEM230, ZNF644, ZFP90, SMC6, RPL30, ILF2, MAGEH1, PLCXD2, SLC25A6, THOC1, ZNF468, SHPRH, FBXO31, HNRNPA3, RACK1, VIRMA, TAF9B, ARGLU1, DCAF16, ERCC5, BCLAF1, PPIH, MEX3C, BTF3, ASCC3, LIN7C, EXOSC8, NOG, POLR1F, MIMS1, CCT6A, PPIL1, ZNF195, MORF4L2, CNOT7, RANGRF, MCUB, TCEAL8, TMEM41A, WASL, NDC1, TIMM9, RPAP3, FCF1, UXS1, ABHD10, NELL2, TBP, TAF1A, RPP30, PPP3CC, MYO9A, NT5DC1, SELENOH, HMGN3, CYFIP2, FOXO1, EIF3K, INTS13, MTO1, RPL11, ADPRM, THEMIS, TUBD1, ZNF85, MRPL50, LARP4, UBE2V2, CCNG1, SRSF7, RPS20, CNKSR2, UCKL1, ESYT2, UBA5, ZBTB44, ZNF26, DNAJC19, CPSF6, SYNJ2BP, BBS2, TMA16, PSMG4, EEF2, NSUN2, NOC3L, PAPOLA, MDN1, SEPSECS, AIRIM, EIF3M, KIF3A, ATL2, ARL14EP, MMS19, NSMCE1, CMSS1, CD47, TSLIG3B, HNRNPDL, KLHL24, ZNF101, SPIN1, MRPS30, CEP290, SACS, PJA1, BIRC3, MEAF6, GTF3C4, ZBTB1, TPP2, DDHD1, MSI2, RTRAF, HACE1, MKRN2, CEP57, PDHX, FAM169A, UTP14A, PHB2, TADA1, MRPL32, RP9, BDP1, RBBP4, AFG3L2, RGPD3, RPL8, GPAM, ZFP3, MRPS27, C22orf39, RPL38, N4BP2L1, RPS18, SRSF3, AEBP2, RPF2, LRRC40, WDR36, ZNF621, LSM8, DUS4L, ANAPC5, PTRH2, TBC1D15, EEF1G, NAA15, RPS25, HYLS1, USE1, PSIP1, MDM4, PTCD3, SNRPE, HIGD2A, ZNF107, ARMCX5, PRPF38A, TASOR2, MDH1, CNOT9, CAPRIN2, CCT4, PDE7A, KMT2A, RPS7, RABEP1, ORMDL1, GGA2, ERGIC3, MRI1, SLC39A6, TAF4, KDSR, ARHGAP5, FNTA, NOSIP, TMEM138, FKBP3, OXNAD1, PDS5A, DDX50, CEP68, LOC100996696, TARS3, TCEAL1, SLC7A6, PNISR, CMPK1, NSA2, SFPQ, ZNF709, ERMP1, TYW1, POC5, UBE2D2, IMMP1L, NAP1L1, LPIN1, PTPN4, PWP1, EPRS1, FLVCR1, KLF12, PRPS1, EEF1B2, POLR3F, TUG1, HMGN4, CLIP4, TMEM14A, GNPNAT1, RPLP2, TMTC4, MTERF4, INPP4B, APEX1, CD52, CCNC, CUTA, NDUFAB1, SBDS, RPS3A, UBE2N, FNBP4, KLHL3, ZFP62, EIF3F, PHAX, NAA25, CSE1L, STT3B, MTLN, COX11, ZNF227, IFT25, DTD2, ZNF738, SSBP1, ZNHIT6, C1QBP, MRPL39, ESCO1, ZNF627, GCC2, RPS11, RPS17, MS4A1, HACL1, PRKACB, ZNF507, ATOSA, SIAH1, PPP1CC, TRMT61B, GPATCH4, NOL11, RPS6KB1, SCAF8, PPWD1, WDR54, MRPS21, MAN1A2, ZNF736, YAE1, HELQ, PCYOX1L, GARRE1, RLIG1, RPS10, ZNF226, CNOT6L, MLLT11, ZNF789, HNRNPA0, RPS6, PRKD3, C11orf58, FAM76A, TRMT112, ZNF248, ZNF146, TMEM128, POLR1C, IL7R, PRP4K, ATXN10, RWDD1, MPHOSPH9, KIF2A, ITGA6, ZNF765, PCM1, STIM2, ACADSB, P2RY8, MATR3, NUP35, EEF1A1, HLTF, COX20, DGCR6, SETDB2, KIAA1143, CHML, HCFC2, SS18L1, PPHLN1, TMEM42, RSAD1, ZC3H8, GPN1, SLC25A32, MAP3K4, TRABD2A, RPL7, OBI1, MTPAP, RPL13A, ARFGEF2, BLOC1S4, HP1BP3, ATR, ZBTB14, ATRAID, FXN, ATMIN, ADH5, CYLD, CDKN2AIP, TOX, RPS29, ANXA2, SSR4, SYPL1, PHF10, ZC3H6, ALKBH7, MAK16, ZNF430, DCAF13, SREK1, MIGA1, NOL8, PPP2R5E, TMEM64, DDHD2, TIGD2, TLE5, C12orf43, ZNF600, CDC25B, KRR1, ZFP36L2, SS18L2, SET, HDHD2, SCAI, NOA1, LRRC8D, PRIM1, VPS36, SLC16A10, TRAPPC6A, CLNS1A, PABPC3, CEP95, SMARCA5, ZNF831, ZMAT3, FAM162A, NAE1, TSPYL1, RALGPS2, ZNF404, OXLD1, RALGAPA1, SLC26A2, ZCCHC8, ZNF512, EID2, NUP42, ECHDC1, FAABTP, BET1, TRIM37, ZNF329, PRICKLE4, HNRNPD, SREK1IP1, TBC1D32, DPH5, RPS23, FBXO25, RPL24, BOD1, MRPL43, DUSP12, CEP20, GTPBP8, POLR2H, ZNF32, ZFP82, FAM135A, HACD3, NUCKS1, SRSF6, SMAD5, PFDN5, MTERF3, AMIGO2, MSANTD2, PNRC2, TTC19, TMOD1, ZNF92, SPAG16, ITM2A, PPAT, PALB2, MRPL57, LSM14A, CRTAM, ZNF558, RPL13, UXT, DENND6A, POGLUT1, TC2N, ZNF184, CREBZF, NMT2, CCDC25, GPD1L, TPR, CHIC1, MRPS14, DENND4C, PHC3, HSPA14, GLO1, ARIH2, MRPS28, IGIP, TMTC3, MRPL9, RPL10A, CLEC2D, ABHD17B, USP45, MRPL46, FYTTD1, ARF6, MRPS31, SEPHS1, NFATC2IP, THOC2, SGPP1, EVL, FUBP1, ZNHIT3, PMS1, NIP7, THAP12, NDUFAF8, GCSAM, RPL18A, CEP41, SYNCRIP, MRM3, DLG1, CCDC66, RPL36, PLEKHA1, TRMT11, RASGRP1, CASP8AP2, PURA, RPL23A, TRIT1, PIGP, RPL21, ZNF302, TXLNG, CHD9, RPS15A, ATIC, MAN1C1
